Source: Rummagene, which extracts columns of genes from supplementary tables. Genes are given as human symbols even where the study used another organism, and not in the table's order.

Genes (18): ABCG1 ACSS3 ATP13A2 CPT1A FAM168A HR LMNA MMEL1 MPRIP PEX10 RBM6 RNASE7 SKI SLC12A5 SREBF1 TCAP TRIO WRAP73
Column: 13578_2025_Article_1446.nxml-Table_2-Gene

Genes (11): CBFA2T3 CD59 CLDN18 EIF3B KDM2B MAP3K14 NRG4 PITPNM1 SOST TBC1D1 TMEM131
Column: 13578_2025_Article_1446.nxml-Table_3-Gene

Genes (11): ADGRG1 AMOTL1 CACNB2 CELSR3 DACT1 HOMER1 NHERF2 NIT2 POPDC3 SLC12A5 SLC16A5
Column: 13578_2025_Article_1446.nxml-Table_4-Gene

Genes (83): AARS1 AFG3L2 ANKRD11 ARL15 ARVCF ATF7IP BAHCC1 CCDC28A CCND1 CDK2AP1 CERS4 CERS6 CHERP CUX2 CYB561 CYTH3 DES DLG5 EEF2 EFNA5 EIF2AK4 EPHA10 EPN3 ERCC4 FAAH FAM181B FUZ GAB4 GNA12 GPAM HDAC4 KHDRBS3 KIAA1586 KLF9 LGALS4 LRP5 MECOM MGAT3 MICB MMP17 MMRN2 MRTFA MYOD1 NELFCD NEMF NLRC4 NOTCH3 NPC1 OBSL1 PHRF1 PITRM1 PLD2 PRMT2IP PSMB6 PTMS PTPRG QSOX2 RASGEF1A RHPN1 SEC14L2 SLC25A10 SLC25A2 SLC35F3 SLC7A1 TAOK3 TBC1D1 TBX19 THBD THUMPD1 TLN2 TMEM131 TMEM161B TNFAIP2 TNXB TOLLIP TRAF7 TRIM60 TRRAP UBAC1 ZBTB7B ZNF488 ZNF582 ZNF768
Column: 13578_2025_1446_MOESM1_ESM.xlsx-Supplementary_Table_7-Unnamed_3

Genes (64): ADARB2 ADCY5 AGO4 ALDH1L1 ANKS1B ATP6V1B1 BAHCC1 CAMK2N1 CCDC85B CELSR3 CFAP161 CFAP53 CHCHD5 CHST12 CHST3 CLMB COMP COXFA4L2 CRABP2 CREB5 CS DAPK2 DENND5A DHX58 ECRG4 EIPR1 ELL3 ETF1 ETV6 F2R FAM184B GUCA1A HBA1 HOXB7 HSF1 HSH2D ITGB7 KIAA1755 KLHL21 LMF1 METTL22 MYO16 MYRIP PDE4A PDXP PIK3CA POPDC3 RAB40C RPF2 SAXO5 SFRP1 SHLD1 SLC16A5 SMARCC1 SOAT1 SPAG5 TLX2 TMEM63A UBASH3B VARS1 WDR37 ZC3H3 ZFAND6 ZNF703
Column: 13578_2025_1446_MOESM1_ESM.xlsx-Supplementary_Table_13-Unnamed_3

Genes (58): ACSS3 ADIRF AGAP2 AMOTL1 ANGPT1 ARID5A BICDL1 C14orf180 C3orf18 CACNG8 CBX7 CD52 CDH4 CILP CLDN9 CLEC3B COL1A1 CSF2 CSRNP1 DIPK1B DUSP5 EDN2 ELOVL2 FNTB FSIP1 GALNT10 GNA12 GRIN2D HRCT1 IPO8 JCAD KCNIP1 LAG3 LCN6 LMTK1 MIEF1 MMP11 MYH6 NFIX NIT2 NOD2 PHAF1 PRLHR PRSS23 ROBO4 SFSWAP SGSH SH3TC1 SLC25A18 SNED1 SOX18 SYNJ2 TCAP TCEA2 TMEM190 TRAF1 UNC5A ZNF296
Column: 13578_2025_1446_MOESM1_ESM.xlsx-Supplementary_Table_15-Unnamed_3

Genes (14): ADCY9 CAMKV CCDC57 DNAH10 DOC2A GOLGA3 KLF9 MUS81 RP1L1 S100A5 TONSL UBASH3B UNC5CL ZNF668
Column: 13578_2025_1446_MOESM1_ESM.xlsx-Supplmentary_Table_16-Unnamed_3

Genes (11): CATSPER1 CFTR DPP4 LRRC46 NIT2 NOTCH4 PLXND1 SLC26A1 TBX6 ZMIZ1 ZNF212
Column: 13578_2025_1446_MOESM1_ESM.xlsx-Supplementary_Table_17-Unnamed_3

Paper: PMC12288357
